Gene lists read by software from the paper's tables and supplementary files (Rummagene). Names were converted to human gene symbols, whatever the organism studied; row order is not kept.

Genes (7): ATP5PF F2 F3 F5 F7 F8 F9
Column: sensors-23-09717.nxml--Id
Caption: The features are proposed with simple definitions that also include exemplary images, presented in **Table 1**  Definitions of the nine proposed visual features of endoscopic bleeding. For each image, a blue annotation is presented, which illustrates the area of the image where the feature is hypothetically presentF1F2F3F4F5F6F7F8F9

Paper: PMC10748269
